Gene lists read by software from the paper's tables and supplementary files (Rummagene). Names were converted to human gene symbols, whatever the organism studied; row order is not kept.

Genes (6): ATP6V0A4, RGS20, CRISPLD1, HUNK, IL33R, HBB
Column: v1.xml-Table_1-ENSG; v1.xml-Table_1-Gene_Sybmol

Paper: PMC11908891
